Paper: PMC10272893
Source: Rummagene, which extracts columns of genes from supplementary tables. Genes are given as human symbols even where the study used another organism, and not in the table's order.

Column: MDC3-10-992-s001.docx-0-Family
Caption: The main clinical characteristics of the 28 affected subjects are summarized in Table **S1.**  Table S1. Clinical characteristics of SCA36 symptomatic patients. M, male; F, female; y, years; −, absent; +, present; Pyramidalism, + mild, ++ moderate, +++ severe; GI, Gait instability; H, Hypoacusia; ScP, saccadic pursuit; ↓Sc, slow saccades; HpS, hypo/hypermetric saccades; LVG, limitation of vertical gaze; LHG, limitation of horizontal gaze; P, ptosis; Fasc., fasciculations; mk, myokymias; Tr, tremor; Br, bradykinesia; NA, not available; MCI, mild cognitive impairment; Disability scale, 0 = no gait difficulties; 1 = disease onset as defined by onset of gait difficulties; 2 = loss of independent gait, as defined by permanent use of a walking aid or reliance on a supporting arm; 3 = confinement to wheelchair; 4 = death; S‐M, sensory‐motor neuropathy. Figure S1. Overall frequencies of different Genetic subtypes of ataxia in our cohort of index cases. CANVAS: Cerebellar Ataxia with Neuropathy and Vestibular Areflexia Syndrome; FXTAS, Fragile‐X Tremor Ataxia Syndrome  Click here for additional data file
Genes (10): ATP5PF, F10, F11, F12, F2, F3, F5, F7, F8, F9
